Paper: PMC12305556
Source: Rummagene, which extracts columns of genes from supplementary tables. Genes are given as human symbols even where the study used another organism, and not in the table's order.

Column: AMS-21-3-167481.nxml-Table_II-id
Genes (6): ARID1A, LRP1B, MUC16, SYNE1, TP53, TTN
